Paper: PMC3691660
Gene lists read by software from the paper's tables and supplementary files (Rummagene). Names were converted to human gene symbols, whatever the organism studied; row order is not kept.

Column: 1471-2164-14-407-S10.xls-sex_genes_found-Gene_Symbol
Caption: have a reliable similarity against the 22 genes recognised is contained in Additional file **10**  Additional file 10Sex related genes found in the Adriatic sturgeon transcriptome. The table lists the contigs of the A. naccarii transcriptome that best represent 22 of the 32 genes known to be involved in sex determination and sexual development of vertebrates, used for the screening. For each recognized gene are shown: the gene symbol; the gene extended name; the queries from the different sources that gave the best alignments with the defined thresholds, the NCBI HomoloGene cluster ID the query belongs to (for queries from this source); the Ensembl ID (for queries from this database), the GenBank Accession (possibly for all queries); the contig that best represents the putative A. naccarii orthologous (subject); the assembly fraction the contig belongs to (cDNA3, cDNA4, or common); its mean per-base coverage; the bit score of the alignment between the contig and its query; the contig translated-aligned fractions on the query; the putative Pfam domains contained within the translated and aligned fractions; finally the contig annotation given by Blast2GO  Click here for file
Genes (21): FGF9 FOXL2 SOX17 GATA4 FGFR2 SOX14 SOX9 SF1 AR SOX1 FEM1A EMX2 FHL3 LHX1 NR0B1 LHX9 ATRX SOX6 WT1 SOX11 RSPO1
